Paper: PMC5836539 (part 2 of 13)
Source: Rummagene, which extracts columns of genes from supplementary tables. Genes are given as human symbols even where the study used another organism, and not in the table's order.

Column: MSB-14-e7858-s004.xlsx-SK-Mel28_BRAFi_Hsp90i_vs_BRAFi-Gene_names
Caption: Overall, we identified ~7,000 proteins and ~15,500 phosphosites with a localization probability > 0.75 (**Dataset EV2**)  Dataset EV2  Click here for additional data file
Genes (373): ABAT, ABCF3, ACAP2, ACP2, ACTC1, ACTR10, ADAM9, ADK, AHCTF1, AHCYL1, AHSA1, AK5, AKAP11, AKAP12, AKT1, ALDH1A3, ALG2, ALKBH5, AMDHD2, AMOT, ANKRD44, ANKS1A, ANP32A, AQR, ARFIP2, ARHGEF18, ARL2, ARL6IP5, ATM, ATXN10, BAG3, BAG5, BAZ1B, CADM1, CALCOCO2, CAP2, CASP1, CAST, CAVIN3, CBS, CBX3, CBX5, CCDC12, CCDC50, CCDC51, CCDC6, CCDC88A, CCDC9, CD63, CD74, CD99, CDC37, CDC42BPB, CDK5, CDKN2A, CHID1, CHMP2B, CHTF18, CLASP2, CMTR1, COBLL1, COQ5, CPM, CPSF1, CPSF2, CPT1A, CRELD2, CRYAB, CSNK1A1, CTTN, CUL2, CUL4A, CWF19L1, CYP51A1, DAB2, DAG1, DCT, DCUN1D5, DDI2, DDX10, DDX56, DHCR7, DIAPH2, DIDO1, DIMT1, DIP2B, DNAAF5, DNAJA1, DNAJA4, DNAJB1, DNAJB4, DNAJC7, DOCK7, DSG2, DYNLT3, ECM1, EIF1AY, EIF2D, ELP1, ELP2, EP300, ERCC3, FAM3C, FAR1, FHL2, FLYWCH2, FN1, FN3KRP, GATAD2B, GBE1, GEMIN5, GFPT1, GGH, GLS, GOLGA4, GOLGB1, GOLM1, GOLPH3, GPHRA, GPRIN1, GSK3B, GTF3C1, GTF3C3, GTF3C4, H1-1, H1-10, H2AC6, H3C15, HACD2, HECTD1, HINT1, HLA-DRA, HLA-DRB1, HLTF, HMCES, HMGB1, HMOX1, HNRNPLL, HS2ST1, HSBP1, HSDL1, HSP90AA1, HSPA12A, HSPA1B, HSPA8, HSPB1, HSPBP1, HSPH1, HTT, IDH2, IDH3G, IKBKG, INTS13, INTS3, IPO4, IRF2BP1, JAM3, KANK2, KIRREL1, KLHL7, KPNA2, LAMB1, LAS1L, LMAN1, LOXL3, LPXN, LRBA, LRRC40, LRRC47, LRRFIP1, LSS, LZTFL1, MAN2B1, MAP4K4, MCC, MCM2, MCM3, MCM4, MCM5, MCM6, MCM7, METTL3, MIPEP, MME, MMP14, MNAT1, MOCS3, MRPL14, MSH2, MSH6, MTURN, MXRA7, MYDGF, MYO1B, MYO1C, NAA10, NAGLU, NASP, NCALD, NCAM1, NDE1, NDUFB1, NDUFB8, NEDD8, NEFL, NEK9, NFKB1, NHSL1, NOL9, NOP14, NPTN, NUBP2, NUDT9, NUP107, NUP37, NUP85, OGFR, OTUD6B, OTUD7B, OTULIN, PAK1IP1, PAK4, PANK4, PCBP4, PDS5B, PDXDC1, PEX19, PHLDB2, PI4KA, PIK3C2A, PLAA, PLD1, PLS3, PLXNC1, PNKP, POFUT2, PPFIBP2, PPIG, PPIP5K2, PPP1R7, PPP2R5A, PPWD1, PREPL, PRKAR1A, PRKCD, PRKDC, PRP4K, PSIP1, PSMB7, PSME3, PTK2, PTK7, PUM1, PWP2, PXN, PYM1, QPCT, QSOX2, RAB11FIP5, RAB18, RAB2B, RAB3GAP2, RAP1GAP, RARS2, RASAL2, RCC2, RFC4, RINT1, RNH1, ROCK1, ROCK2, RPA3, RPF2, RPH3A, RPP30, RPS15, RPS24, RPS6KA5, RPS7, RRAGA, RRM1, RRP9, SAMHD1, SASH1, SCARB2, SCD, SCFD2, SCIN, SCLY, SCYL1, SDE2, SEC16A, SERPINB9, SERPINH1, SGTA, SH3BP4, SH3KBP1, SIRPA, SLC1A4, SLC1A5, SLC35B2, SLC3A2, SLTM, SMARCA1, SNAP23, SNX18, SORBS3, SOWAHC, SPAG9, SRC, SRP19, SRP54, SRP72, SRPK2, SRSF10, ST13, STIP1, STMN1, STX3, SUGP2, SUMF1, SUMO1, SUN2, SURF6, SVIL, SYAP1, SYNE3, TACC1, TAF15, TAX1BP1, TBC1D22A, TBCD, TERF2IP, TES, TM9SF4, TMEM222, TMEM263, TMF1, TOR1AIP2, TP53BP1, TRABD, TRIM63, TRIR, TRMT2A, TRMT6, TRMT61A, TSPYL1, TST, TYRP1, UBE2J1, UBE3C, UNC45A, URB1, USP47, USP48, UTP4, VAMP8, VPS16, VPS33A, VPS35L, WBP2, WDFY1, WDR3, WDR36, WDR4, WDR43, WDR81, YIPF3, YKT6, ZC3H4, ZEB2, ZFP91, ZFYVE16

Column: MSB-14-e7858-s004.xlsx-SK-Mel28_BRAFi_Hsp90i_vs_DMSO-Gene_names
Caption: Overall, we identified ~7,000 proteins and ~15,500 phosphosites with a localization probability > 0.75 (**Dataset EV2**)  Dataset EV2  Click here for additional data file
Genes (506): A2M, ABCF2, ACADS, ACAP2, ACP5, ACSF2, ADAM10, ADAM9, ADD1, ADD3, ADK, AHCYL1, AK5, AKAP12, AKT1, AKT3, ALDH1A3, ALDH1B1, ALDH1L2, ALDH6A1, ALKBH5, AMOT, ANAPC7, ANK3, ANKS1A, ANXA2, ANXA4, ANXA7, AQR, ARMC9, ARMCX1, ARMCX2, ARMCX3, ASNS, ASRGL1, ATAD1, ATM, ATP13A1, ATP1A1, ATP1B3, ATPAF2, ATXN3, B2M, BAG3, BASP1, BROX, BSG, BYSL, C12orf57, CALD1, CAMK4, CAP2, CAPS, CASP8, CAST, CBS, CBX3, CCDC134, CCDC88A, CCDC9, CD63, CDC42BPB, CDC42EP4, CDC73, CDK2, CDK5, CDKN2A, CERT1, CFAP298, CFAP36, CHAMP1, CHCHD2, CHD1, CHTF18, CLASP2, CLIP1, CLUH, CMTR1, CNDP2, CNN2, COA4, COBLL1, COQ5, CPEB4, CPM, CPQ, CPSF1, CPSF2, CRYL1, CRYZ, CSNK1A1, CSRP1, CTHRC1, CTSB, CTSC, CTSK, CUL2, CUL4A, CWF19L1, CYP51A1, CYTH3, DAB2, DCAF13, DCT, DCUN1D5, DDB1, DDI2, DDX10, DDX21, DDX24, DDX3X, DDX5, DDX56, DHCR24, DIDO1, DIMT1, DIP2B, DNAJA4, DNAJB1, DNAJB12, DNAJB2, DNAJB4, DNMT1, DNTTIP2, DOCK7, DTX3L, DUSP3, DYNC1LI2, DYNLT3, ECE1, ECM1, EEF2, EIF1AY, EIF2A, EIF2AK4, EIF4A1, EIF4G1, ELOVL1, ELP1, ELP2, EP300, EPB41L3, EPS15, ERMP1, ESF1, EXOC6B, FAM162A, FAM177A1, FAR1, FASN, FHOD1, FLAD1, FMNL2, FN1, FN3K, FNBP1L, FNDC3B, FRMD4A, FSTL1, FYTTD1, G3BP2, GAS7, GATAD2B, GBE1, GEMIN5, GLG1, GNAQ, GOLM1, GPATCH11, GPC6, GPHRA, GPNMB, GPR143, GPX4, GRWD1, GSK3B, GSTM1, GSTM2, GTF3C1, GTF3C3, GTF3C4, GYG1, GYPC, H1-0, H1-1, H1-10, H1-4, H1-5, H4C1, HACD2, HAT1, HDHD2, HEATR1, HEBP1, HINT1, HK2, HLA-B, HLTF, HMCN1, HNMT, HNRNPAB, HP1BP3, HS2ST1, HSPA12A, HSPA13, HSPA1B, HSPB1, HSPH1, HTT, ICAM1, IDH1, IKBKG, IL1RAP, ILK, IMPDH1, INPP5F, INTS13, INTS3, IPO4, IRS2, ISG20, ITGB5, ITPK1, ITPKB, ITPR1, JPT1, KANK1, KANK2, KIAA0930, KIF7, KIRREL1, KPNA2, L1CAM, LAMB1, LAMB2, LAMC1, LARP4, LAS1L, LIMA1, LIMS1, LMO7, LOXL3, LPIN1, LRBA, LRRC40, LRRC47, LZTFL1, MAP4K4, MARCKS, MARCKSL1, MAT2A, MCM2, MCM3, MCM4, MCM5, MCM6, MCM7, MECP2, MED15, METTL3, METTL9, MGAT1, MGST1, MICAL3, MIF, MITF, MLANA, MLIP, MMP14, MOCS3, MOV10, MOXD1, MPP1, MRPL17, MRTO4, MSH2, MSH6, MSTO1, MTFR1L, MTREX, MYO18A, MYO1B, MYOF, NAB2, NASP, NAXD, NCAM1, NCAPD2, NCAPG, NDE1, NDUFB10, NECAP2, NEK9, NNT, NOC4L, NOL11, NOL8, NOLC1, NOP14, NPC1, NRDC, NTMT1, NUP37, NUP50, NUP85, OGFR, OPTN, OSBPL1A, PAF1, PAFAH1B2, PAK1, PAK1IP1, PAK4, PANK4, PARP9, PARVA, PAXBP1, PBK, PBXIP1, PCBP4, PCNA, PDCD4, PEAK1, PEG10, PEX19, PHLDB2, PI4KA, PIK3C2A, PIK3CB, PIP4K2B, PIP4P2, PIR, PLAA, PLEKHF1, PLIN2, PLP1, PLP2, PLS3, PLSCR1, PLXNA1, PLXNC1, PMEL, PNKP, POLR1B, POLR1F, POLR2H, PPAN, PPFIBP2, PPP2R5A, PPWD1, PRAME, PREB, PRKCD, PRNP, PRP4K, PSAT1, PSME3, PSPH, PTGFRN, PTK2, PTK7, PTPRS, PUS7, PWP2, PYGL, QPRT, QSOX2, RAB32, RAB38, RABEP2, RABGAP1, RABGGTB, RANGAP1, RASAL2, RBM4, RBMS2, RBPMS, RCC2, RFC4, RNF181, RNF31, RO60, ROCK1, ROCK2, RPH3A, RPS15A, RPS24, RPS7, RRAGA, RRM1, SAMD9, SAMHD1, SCIN, SDE2, SEC61A1, SENP3, SERPINB9, SERPINE2, SH3BP4, SIL1, SIRPA, SLC1A5, SLC25A32, SLC27A1, SLC27A3, SLC2A13, SLC39A10, SLC39A14, SLC4A7, SLC7A1, SMARCA1, SMARCC1, SMC2, SMC4, SMU1, SNRPE, SNX18, SNX9, SOAT1, SOD2, SORBS1, SORBS3, SPAG9, SPARC, SPECC1L, SPRYD4, SPTLC2, SQSTM1, SRC, SRPK2, SRPRA, SSR1, ST13, ST3GAL4, STAM, STAT2, STK10, STK3, STX7, STXBP2, SUMO1, SVIL, SYNRG, TAF7, TANGO2, TBC1D10A, TBC1D17, TBC1D22A, TBCD, TBL3, TFAP2A, TFB2M, TFRC, THOC2, TIMM8B, TIMP3, TM7SF3, TMEM106B, TMLHE, TNS1, TNS3, TOLLIP, TOM1, TOR1AIP2, TOX4, TP53BP1, TPD52L2, TPT1, TRIM2, TRIM63, TRMT2A, TRMT6, TSPYL1, TXNDC12, TXNRD1, UAP1, UBE3C, UBFD1, UMPS, URB1, USP24, USP47, UTP14A, UTP15, UTP4, UTP6, UTRN, UXS1, WARS1, WDFY1, WDR3, WDR36, WDR43, WDR44, WDR74, WDR75, WDR81, XAB2, XPO5, YTHDF2, ZC3H4, ZDHHC13, ZEB2, ZFYVE16, ZNF148, ZNF598

Column: MSB-14-e7858-s004.xlsx-SK-Mel28_BRAFi_Hsp90i_vs_Hsp90i-Gene_names
Caption: Overall, we identified ~7,000 proteins and ~15,500 phosphosites with a localization probability > 0.75 (**Dataset EV2**)  Dataset EV2  Click here for additional data file
Genes (132): ABCF2, ACP5, AGFG1, ALDH1A1, ALDH1L2, ALG2, APIP, APOBEC3G, ARHGAP18, ARHGEF11, ARHGEF2, ARPC1A, ARPC1B, ASB9, BCAP31, BICD2, BID, BSG, CA8, CBX5, CCDC134, CD99, CDC42EP3, CDH2, CHORDC1, CISD1, CNN2, CRTC1, CSRP1, CSTB, DAG1, DBI, DCUN1D5, DHPS, DIDO1, DNAJC5, DYNLRB1, ECM1, EEF1A1, EIF4EBP1, FKBP11, FKBP3, FN1, GAS7, GATAD2B, GATD3, GLS, GMPR, GPC6, GYG1, H1-5, H3C1, HECTD3, HIBCH, HMBS, HMOX1, HSPA1B, HSPG2, IPO4, ITGA3, ITGB5, ITSN2, KPNA2, LAMB1, LRPAP1, LSM12, LYPLA2, MAP1LC3B, MAP4K4, MARK2, MATN2, MID1, MPZ, MRPS26, MTAP, MTHFD2, MTPN, MTURN, NDUFB1, NF2, NPTN, PDLIM5, PEA15, PEG10, PHLDB2, PLIN2, PLOD1, PSMB1, PSMD10, PSPH, PTK2, PTMA, PYCARD, RAB35, RAB43, RETSAT, RNF214, RPL19, RPS24, RPS27A, RPS7, S100A1, SAMHD1, SDCBP, SLC4A7, SNAP29, SPARC, SRFBP1, SRSF3, SUGP2, SUMO1, TBC1D22A, TFAP2A, TIMP3, TMEM109, TOMM20, TOP1, TOR1AIP2, TPT1, TRABD, TRIM63, TSN, TTC38, TXNDC12, TXNIP, TYRP1, UBE3C, USP24, VPS50, WDR46, ZC3H4, ZFYVE16

Column: MSB-14-e7858-s004.xlsx-SK-Mel28vs24_BRAFi_Hsp90i-Gene_names
Caption: Overall, we identified ~7,000 proteins and ~15,500 phosphosites with a localization probability > 0.75 (**Dataset EV2**)  Dataset EV2  Click here for additional data file
Genes (1464): A2M, AAGAB, AAK1, ABCB6, ABCD1, ABCD3, ABCE1, ABCF1, ABCF2, ABCF3, ABHD11, ABHD14B, ABI1, ABRACL, ACAA1, ACAA2, ACADM, ACADS, ACAP2, ACO2, ACOT13, ACOT2, ACOT7, ACOX1, ACP2, ACSF2, ACSL1, ACSL3, ACSL4, ACSS1, ACTN4, ACTR1A, ACTR1B, ACY1, ACYP1, ADAM10, ADAM9, ADD1, ADD3, ADK, ADPGK, ADPRS, ADSL, ADSS2, AFG3L2, AGK, AGPS, AHCYL1, AIFM1, AK1, AK2, AK4, AKAP11, AKAP12, AKAP8L, AKR1A1, AKR1B1, AKR7A2, ALCAM, ALDH16A1, ALDH18A1, ALDH1A1, ALDH1A3, ALDH1B1, ALDH1L2, ALDH3A2, ALDH6A1, ALDH7A1, ALDH9A1, ALG2, AMDHD2, AMPD2, ANKRD44, ANKS1A, ANXA1, ANXA2, ANXA6, AP1G1, AP3S1, APEH, APIP, APOBEC3C, APOL2, APOO, APP, APPL1, APPL2, APRT, AQR, ARF5, ARFGAP2, ARFGAP3, ARFGEF2, ARFIP1, ARFIP2, ARHGAP1, ARHGAP5, ARHGEF11, ARID1A, ARL2, ARL2BP, ARL6IP5, ARL8B, ARMC9, ARMCX3, ARPC3, ARPC4, ARPC5L, ARSA, ASAH1, ASB9, ASH2L, ASMTL, ASNS, ASPH, ASPSCR1, ATAD3A, ATG4B, ATIC, ATL1, ATL2, ATL3, ATOX1, ATP13A1, ATP1A1, ATP1B1, ATP1B3, ATP2A2, ATP2B4, ATP5PD, ATP5PO, ATP6V0A1, ATP6V0D1, ATP6V1C1, ATP6V1E1, ATP6V1G1, ATPAF2, ATXN10, ATXN3, B2M, BAG2, BAIAP2, BAIAP2L1, BANF1, BASP1, BAX, BAZ1B, BCAP31, BCAS2, BCAT2, BCKDHA, BCKDK, BCL2L13, BDH1, BDH2, BID, BIN1, BLVRB, BOLA2, BOP1, BPNT1, BPNT2, BRD4, BRK1, BTF3L4, BUD31, BZW1, BZW2, C19orf25, C1QBP, C1orf198, CA8, CACYBP, CADM1, CALR, CALU, CAMK2D, CANX, CAP1, CAP2, CAPG, CAPN2, CAPS, CAPZA1, CAPZB, CARHSP1, CARS1, CARS2, CASP1, CASP3, CAST, CAVIN1, CAVIN3, CBR3, CBX5, CCAR1, CCAR2, CCDC12, CCDC134, CCDC22, CCDC47, CCDC50, CCDC6, CCDC88A, CCDC9, CCDC93, CCDC9B, CD109, CD2BP2, CD47, CD59, CD81, CD9, CD99, CDC16, CDC27, CDC42BPB, CDC42EP4, CDH2, CDK2, CDK5, CDKN2AIP, CDS2, CDV3, CELF1, CELF2, CEP170, CERT1, CFAP20, CFL1, CHCHD4, CHMP4B, CIAO2B, CIRBP, CISD1, CKAP4, CLASP2, CLCC1, CLCN7, CLINT1, CLIP1, CLN5, CLPP, CLPTM1L, CLTB, CMBL, CMC1, CMTR1, CNN2, CNN3, CNP, CNPY2, CNTN1, COBLL1, COMMD10, COMMD2, COMMD3, COMMD6, COMMD7, COMMD9, COMT, COPB1, COPG2, COPS2, COPS6, COPS7A, COQ5, COQ8B, CORO1C, COTL1, COX6B1, CPM, CPNE3, CPPED1, CPQ, CPT2, CRAT, CRELD1, CRIP2, CRKL, CROCC, CRYAB, CRYL1, CRYZ, CSE1L, CSNK2A2, CSRP1, CSTB, CTBS, CTNNA1, CTNNA2, CTNNB1, CTNND1, CTSA, CTSB, CTSC, CTSD, CTSZ, CTTN, CUX1, CYFIP1, CYP20A1, CYP27A1, CYRIB, CYTH3, DAD1, DAG1, DAP3, DARS2, DBNL, DBR1, DCAF7, DCPH1, DCPS, DCT, DCTPP1, DCUN1D1, DCUN1D5, DDAH2, DDI2, DDOST, DDT, DDX17, DDX19A, DDX27, DDX52, DDX54, DECR1, DERA, DFFA, DGUOK, DHCR24, DHCR7, DHRS1, DHX30, DHX36, DIABLO, DIS3, DNAJA2, DNAJA3, DNAJB1, DNAJC11, DNAJC13, DNAJC21, DNAJC3, DNAJC9, DNASE2, DNM1L, DNTTIP2, DOCK10, DOCK7, DPP7, DPY19L1, DPYSL2, DTX3L, DUSP3, DYNC1I2, DYNC1LI1, DYNLL1, EARS2, ECE1, ECH1, ECI1, ECI2, ECM1, ECPAS, EEF1A1, EEF1D, EEF1G, EFHD2, EHD1, EHD2, EIF1AY, EIF1B, EIF2B2, EIF2B3, EIF4A2, EIF4G3, EIF4H, ELMO1, ELMO2, ELOA, ELP2, EMG1, EML2, EML4, ENO1, ENO2, EP300, EPB41L2, EPB41L3, EPHX1, EPS15, EPS15L1, ERAP2, ERGIC1, ERLEC1, ERLIN1, ERLIN2, ERP44, ESYT1, ESYT2, ETFA, ETFB, EXOSC8, F11R, FABP5, FAF1, FAH, FAHD1, FAHD2A, FAM114A1, FAM114A2, FAM3C, FAM8A1, FARP2, FASTKD2, FASTKD4, FBL, FDXR, FERMT2, FHIP2A, FHL2, FHOD1, FIP1L1, FKBP11, FKBP15, FKBP1A, FKBP2, FKBP9, FLNA, FLNB, FLNC, FMNL2, FN1, FNBP1L, FNDC3A, FNTB, FSTL1, FTO, FTSJ3, FUBP3, FUCA1, FUS, G6PD, GADD45GIP1, GALE, GALK1, GALNS, GALNT7, GAMT, GANAB, GAPVD1, GART, GAS7, GATAD2A, GATAD2B, GATC, GATD3, GBE1, GBF1, GBP1, GCC2, GCDH, GCSH, GDAP1, GEMIN5, GFM1, GFM2, GFPT1, GGA1, GGA2, GGH, GID8, GIPC1, GIT1, GLA, GLB1, GLG1, GLOD4, GLRX, GLRX3, GLS, GLTP, GM2A, GMDS, GMFB, GMPPA, GMPPB, GMPS, GNA11, GNAQ, GNB1, GNB2, GNL2, GNL3, GNPAT, GNPDA1, GNPTG, GNS, GOLGA4, GOLIM4, GOLPH3, GOLPH3L, GON7, GOPC, GOT1, GOT2, GPATCH11, GPC6, GPHN, GPNMB, GPR180, GPRIN1, GPS1, GPX8, GRIPAP1, GSK3B, GSS, GSTK1, GSTM1, GSTM2, GSTM3, GSTO1, GTF2B, GTF2F2, GTF2I, GTF3C4, GTPBP1, GUK1, GULP1, GXYLT1, GYG1, GYS1, H1-10, H1-4, H1-5, H2AC6, H2AZ2, H3C1, H3C15, H6PD, HACL1, HADH, HADHA, HADHB, HAGH, HAT1, HDHD2, HDHD5, HEATR3, HEBP1, HECTD1, HEXA, HEXB, HEXIM1, HGS, HIBADH, HIBCH, HINT1, HINT2, HK2, HLA-B, HLA-DRA, HLA-DRB1, HLTF, HMGA1, HMGA2, HMGB2, HMGB3, HMGCL, HNRNPH1, HNRNPH3, HNRNPLL, HNRNPR, HOOK3, HP1BP3, HPCAL1, HS1BP3, HS2ST1, HSBP1, HSD17B11, HSD17B12, HSD17B8, HSDL1, HSP90B1, HSPA12A, HSPA13, HSPA1B, HSPA2, HSPA4, HSPA4L, HSPA5, HSPA9, HSPB1, HSPD1, HSPG2, HTATIP2, HTATSF1, HYOU1, ICAM1, IDH1, IDH3A, IDH3B, IFT27, IGBP1, IGF2BP1, IGF2BP2, IGF2BP3, IKBIP, ILKAP, IMP3, IMPA1, IMPDH1, INF2, INTS3, INTS7, IPO11, IPO4, IPO8, IQGAP1, IRF2BP1, ISCU, ISG15, ITGA1, ITGA2, ITGA3, ITGB1, ITGB5, ITGB8, ITPA, ITPK1, ITPR3, IWS1, KANK2, KARS1, KDSR, KHSRP, KIF1B, KIF2A, KPNA2, KPNA4, KRI1, KRR1, KTN1, L1CAM, L2HGDH, LACTB2, LAMB1, LAMC1, LAMTOR5, LARP4, LARS2, LCLAT1, LCP1, LDAH, LDHB, LEMD2, LGALS3, LIMA1, LIMD1, LMAN1, LMAN2, LMO7, LONP1, LOXL3, LPCAT1, LPCAT2, LPIN1, LPP, LPXN, LRBA, LRPPRC, LRRFIP1, LRRFIP2, LSG1, LTA4H, LUC7L2, LUZP1, LXN, LYAR, LYPLA2, LYPLAL1, LYRM4, LZIC, LZTFL1, LZTS1, MACROD1, MAD1L1, MAGEC1, MAGED2, MAN1B1, MAP1B, MAP1LC3B, MAP2K1, MAP4, MAP4K4, MAPK1, MAPRE1, MAPRE2, MARK2, MAT2B, MATN2, MAVS, MBOAT7, MCCC1, MCCC2, MCFD2, MCM2, MCM3, MCM4, MCM5, MDC1, MDH1, MDH2, MELTF, METAP1, METAP2, METTL1, METTL3, MFF, MFGE8, MGME1, MGST3, MICAL1, MICOS13, MID1, MIF, MIPEP, MIX23, MLEC, MLIP, MMAB, MME, MMP14, MMS19, MOB4, MOCS3, MOGS, MPDU1, MPDZ, MPHOSPH10, MPP1, MPRIP, MPST, MPZ, MRC2, MRE11, MRPL46, MRPL48, MRPL55, MRPS10, MRPS14, MRPS22, MRPS23, MRPS27, MRPS31, MRPS34, MRPS35, MRPS5, MRPS7, MRPS9, MRTO4, MT-ATP8, MT-CO2, MTFR1L, MTHFD1, MTHFD2, MTPN, MTX1, MTX2, MTX3, MX1, MYCBP, MYG1, MYH10, MYH9, MYL12A, MYO18A, MYO1B, MYO1C, MYO1D, MYO1E, MYO5A, MYO6, MYO9B, MYOF, NAA15, NAA50, NACA, NAGA, NAGK, NAMPT, NANS, NAP1L4, NAPG, NAPRT, NARS2, NBAS, NBN, NCAM1, NCKAP1, NCLN, NCSTN, NDC1, NDRG1, NDUFA2, NDUFA5, NDUFA8, NDUFAF2, NDUFAF3, NDUFAF4, NDUFB10, NDUFB5, NDUFB8, NDUFS7, NDUFS8, NDUFV2, NECAP2, NEDD8, NEFL, NEK9, NELFE, NES, NF1, NFKB1, NFKB2, NFS1, NFU1, NHERF1, NHLRC2, NHP2, NHSL1, NIBAN2, NIF3L1, NIFK, NIPBL, NIPSNAP1, NIPSNAP3A, NKRF, NLN, NMNAT1, NNMT, NNT, NOL11, NOL6, NOP14, NOP16, NOP53, NOP58, NOP9, NOSIP, NPC1, NPEPL1, NPM1, NPTN, NQO1, NRBP1, NSA2, NSFL1C, NT5C2, NT5C3A, NT5DC1, NUCB1, NUCKS1, NUCLEOLIN, NUDC, NUDT2, NUDT3, NUDT5, NUP50, OAT, OBSL1, OPA1, OPTN, OS9, OSBPL11, OSBPL8, OSBPL9, OSTF1, OTUD7B, OTULIN, OXSM, OXSR1, P3H1, P4HA1, P4HA2, P4HB, PACSIN2, PAFAH1B1, PAFAH1B2, PAFAH1B3, PAK1, PAK2, PAK4, PARK7, PARN, PAWR, PAXX, PBDC1, PBK, PBRM1, PC, PCCB, PCK2, PCMT1, PCNA, PCYOX1, PCYT2, PDAP1, PDCD10, PDCD4, PDCD5, PDCD6IP, PDCL3, PDE12, PDHA1, PDHB, PDIA3, PDIA4, PDIA5, PDIA6, PDK3, PDLIM1, PDLIM5, PDS5B, PDXK, PEBP1, PES1, PFDN2, PFDN4, PFDN5, PFDN6, PFKL, PFKM, PFN2, PGD, PGLS, PGM1, PGM3, PGM5, PGP, PGRMC2, PHB2, PHGDH, PHLDB1, PHLDB2, PHPT1, PI4K2A, PIH1D1, PIK3C3, PIK3R1, PIK3R4, PIP4K2A, PIR, PITPNA, PITPNB, PITRM1, PLD3, PLEC, PLIN2, PLIN3, PLOD2, PLP1, PLP2, PLSCR1, PLXNB2, PLXNC1, PMEL, PML, PMM2, PNPO, PNPT1, POFUT1, POGLUT1, POGLUT3, POLB, POLDIP3, POLR1A, POLR1G, POLR2E, PON2, POR, PPA2, PPCS, PPFIA1, PPFIBP1, PPIB, PPID, PPM1A, PPP1CA, PPP1R14B, PPP1R18, PPP1R2, PPP1R21, PPP2R5A, PPP2R5D, PPP6R2, PPP6R3, PRAF2, PRAME, PRCP, PRDX1, PREP, PRKAA1, PRKAR1A, PRKAR2A, PRKAR2B, PRKCA, PRKCD, PRKCSH, PRNP, PRPF38B, PRPS1, PRPS2, PRPSAP1, PRRC1, PRXL2A, PSAP, PSAT1, PSIP1, PSME1, PSME2, PSME3, PSMF1, PSMG1, PSMG2, PSPC1, PSPH, PTCD3, PTDSS2, PTMA, PTPA, PTPN1, PTPN23, PTPRF, PTRHD1, PUM3, PUS7, PWP2, PYCR1, PYGL, QDPR, QKI, QPCTL, QSOX2, RAB13, RAB14, RAB1B, RAB27A, RAB29, RAB32, RAB34, RAB35, RAB38, RAB5B, RAB7A, RAB9A, RABEP2, RABGAP1, RABGGTA, RAD23A, RAD50, RAE1, RAI14, RALB, RANBP1, RANBP3, RANGAP1, RAP1B, RAP1GDS1, RAP2B, RASAL2, RAVER1, RBM12, RBM28, RBM3, RBM34, RCC1, RCN3, RDH13, RDX, REEP5, RELA, RER1, RETSAT, REXO2, RGS10, RHEB, RHOA, RILPL1, RMDN1, RNASEH2A, RNF114, RNF14, RNF213, RNMT, ROCK2, RPAP3, RPL10A, RPL14, RPL19, RPL21, RPL27A, RPL3, RPL30, RPL7A, RPL8, RPL9, RPN1, RPN2, RPRD1B, RPS11, RPS2, RPS20, RPS23, RPS24, RPS27A, RPS6KA5, RRAGA, RRAGC, RRM1, RRM2B, RRP1, RRP9, RRS1, RSL1D1, RTCA, RTF2, RTN4IP1, RUSF1, S100A1, S100A13, S100A6, S100B, SACM1L, SAE1, SAMD9, SAMHD1, SAMM50, SAP30BP, SAR1B, SARM1, SARS2, SASH1, SBDS, SCAF4, SCARB1, SCARB2, SCD, SCP2, SCPEP1, SCYL2, SDCBP, SDSL, SEC11A, SEC14L2, SEC24B, SEC24D, SEC61A1, SEC61G, SEC63, SEL1L, SERBP1, SERPINB1, SERPINB6, SERPINB8, SERPINB9, SERPINE2, SERPINH1, SESN3, SFXN1, SGCD, SGTA, SGTB, SH3BGRL, SH3GLB1, SH3KBP1, SH3PXD2B, SHMT1, SHMT2, SHTN1, SIRT2, SIRT5, SLC12A2, SLC16A3, SLC1A4, SLC1A5, SLC25A12, SLC25A3, SLC25A5, SLC27A4, SLC30A5, SLC30A7, SLC39A14, SLC3A2, SLC67A1, SLC7A5, SLIRP, SMARCA5, SMARCC1, SMARCD1, SMCHD1, SMPD4, SNCA, SND1, SNF8, SNRNP70, SNRPB2, SNRPD2, SNTB1, SNU13, SNX2, SNX27, SNX30, SNX5, SNX8, SNX9, SOD1, SORBS1, SORD, SORT1, SOX10, SP100, SPAG9, SPARC, SPATA20, SPATS2L, SPCS2, SPCS3, SPECC1L, SPG21, SPR, SPRYD4, SPTAN1, SRI, SRM, SRPRA, SRPRB, SRSF3, SSB, SSBP1, SSR1, ST13, ST3GAL4, STAM, STAT1, STAT3, STAU1, STIM1, STK26, STOM, STT3A, STX12, STX7, STXBP1, SUB1, SUCLG2, SUN1, SUN2, SURF4, SVIL, SWAP70, SYAP1, SYNE2, SYNE3, SYNM, SYPL1, SYVN1, SZRD1, TACC1, TAGLN2, TAMM41, TAP1, TAPBP, TARS1, TAX1BP1, TBC1D17, TBC1D23, TBC1D5, TBCA, TBCB, TBCD, TBL1XR1, TCIRG1, TCOF1, TES, TF, TFAM, TFG, TFIP11, TFRC, TGM2, THEM4, THNSL1, THOC1, THOC5, THOC7, THOP1, THRAP3, TIMCC, TIMM13, TIMM50, TIMM8A, TIMMDC1, TIMP2, TIMP3, TIPRL, TJP1, TLE3, TLN2, TM9SF3, TMCO1, TMED10, TMED2, TMED4, TMED5, TMED7, TMED9, TMEM165, TMEM167A, TMF1, TMPO, TMX2, TMX3, TMX4, TNPO3, TNS1, TNS3, TOLLIP, TOM1, TOM1L2, TOMM20, TOMM22, TOP1, TOP2B, TOR1AIP2, TP53BP2, TPD52, TPD52L2, TPI1, TPM3, TPP1, TPT1, TRAP1, TRAPPC3, TRAPPC4, TRIM28, TRIM3, TRIM33, TRIO, TRIP13, TRIR, TRMT1, TRNT1, TRPV2, TSLIG1, TSN, TSNAX, TSPO, TSPYL1, TSR1, TST, TTC4, TTLL12, TUBA1B, TUBB, TUBB2A, TUBB6, TUFM, TWF1, TWF2, TXLNA, TXN2, TXNDC15, TXNDC17, TXNDC5, TXNIP, TXNL1, TXNRD1, U2AF1, UAP1, UBA2, UBE2D2, UBE2I, UBE2J1, UBE2L3, UBE2V1, UBE3C, UBE4B, UBFD1, UBL7, UBQLN1, UBQLN2, UCHL3, UCHL5, UFC1, UFD1, UGP2, UMAD1, UPP1, UQCR10, UQCRH, UROD, USP14, USP19, USP24, USP4, USP48, USP9X, UTP14A, UTP6, UTRN, VAC14, VAMP3, VAMP7, VAPB, VAT1, VBP1, VDAC2, VDAC3, VPS25, VPS26A, VPS26C, VPS35L, VPS36, VPS37B, VPS50, VTA1, WARS2, WASF2, WBP2, WDFY1, WDR12, WDR26, WDR3, WDR36, WDR46, WDR70, WDR74, WDR77, WDR91, WRNIP1, XRCC5, XRCC6, XRN1, XRN2, YAP1, YARS2, YBX3, YIF1B, YWHAG, YWHAH, YWHAQ, ZC3H11A, ZC3H15, ZCCHC17, ZCCHC8, ZFYVE16, ZMAT3, ZMPSTE24, ZNF326, ZNF638, ZYX
